Paper: PMC2809335
Source: Rummagene, which extracts columns of genes from supplementary tables. Genes are given as human symbols even where the study used another organism, and not in the table's order.

Column: IJCB2009-904682.nxml--Chemokine_receptor
Caption: been reported to be expressed on MSC, however, this expression appears to be variable (**Table 2**)  Expression of chemokine receptor mRNA by human and murine bone marrow derived MSC as determined by microarray or qRT-PCR and flow cytometryCCR1CCR2CCR3CCR4CCR5CCR6CCR7CCR8CCR9CCR10CCR11CXCR1CXCR2CXCR3CXCR4CXCR5CXCR6CXCR7CX3CR1
Genes (19): ACKR3, ACKR4, CCR1, CCR10, CCR2, CCR3, CCR4, CCR5, CCR6, CCR7, CCR8, CCR9, CX3CR1, CXCR1, CXCR2, CXCR3, CXCR4, CXCR5, CXCR6
